Paper: PMC3413750
Gene lists read by software from the paper's tables and supplementary files (Rummagene). Names were converted to human gene symbols, whatever the organism studied; row order is not kept.

Column: v1.xml-Table_1-Gene_Other_names
Genes (10): CD44, DNM2, FGFR2, FLNB, ITGA6, LRRFIP2, NUMB, RALGPS2, SCRIB, SLK
